Gene lists read by software from the paper's tables and supplementary files (Rummagene). Names were converted to human gene symbols, whatever the organism studied; row order is not kept.

Genes (7): GAPDH, GSR, MB, MMP2, PER2, SLC16A7, STAT3
Column: JSP2-8-e70126.nxml-TABLE_1-Gene

Genes (6): GSR, MB, MMP2, PER2, SLC16A7, STAT3
Column: JSP2-8-e70126.nxml-TABLE_2-Gene

Genes (5): GSR, MB, MMP2, PER2, SLC16A7
Column: JSP2-8-e70126.nxml-TABLE_5-Gene

Genes (15): ACTN3, HAGH, HIF1A, LDHA, LDHB, MRS2, PARK7, PER2, PNKD, SLC16A3, SLC16A7, SLC16A8, SLC25A12, SLC5A12, TP53
Column: JSP2-8-e70126-s001.docx-1-LMRGs

Genes (15): CPT2, INS, LDHA, LDHAL6A, LDHB, LDHD, MMP2, NPPA, PDP1, PFKFB2, PIK3C2A, SLC16A1, SLC16A4, SLC2A1, SLC5A8
Column: JSP2-8-e70126-s001.docx-1-LMRGs_1

Genes (14): BSG, CS, DISC1, F2, GPT, HCAR1, IL6, KRAS, LDHD, PDYN, SOD1, SPAG6, STAT3, TNF
Column: JSP2-8-e70126-s001.docx-1-LMRGs_2

Genes (14): ABCC1, ADRB2, AKR1B1, CAV1, DNM1L, FOXO3, GSR, HIF1A, HK2, IL1B, KCNJ5, P4HB, PC, PPARGC1A
Column: JSP2-8-e70126-s001.docx-1-LMRGs_3

Genes (14): ATOX1, CDKN3, FOXM1, G6PC1, GCDH, GCKR, GPR68, HTT, IGFBP6, MACC1, MB, PPP1R3B, PTP4A2, SHC3
Column: JSP2-8-e70126-s001.docx-1-LMRGs_4

Genes (34): AR, CEBPB, CTCF, EGR1, ELF1, EP300, ERG, ESR1, ETS1, FOSL2, FOXA1, FOXA2, GABPA, GATA1, GATA2, HNF4A, JUN, JUND, MAX, MYC, NR3C1, NRF1, POLR2A, RAD21, REST, RUNX1, SMC3, SP1, SPI1, STAG1, STAT3, TEAD4, USF1, USF2
Column: JSP2-8-e70126-s001.docx-2-TF

Paper: PMC12536268
